Paper: PMC11208962
Source: Rummagene, which extracts columns of genes from supplementary tables. Genes are given as human symbols even where the study used another organism, and not in the table's order.

Column: rccm.202309-1583OC.nxml-Table_2-Pharmacogene
Genes (5): AADAC, CYP2E1, CYP3A5, NAT2, SLCO1B1
